Paper: PMC9076867
Source: Rummagene, which extracts columns of genes from supplementary tables. Genes are given as human symbols even where the study used another organism, and not in the table's order.

Column: 41598_2022_Article_11436.nxml--Index
Caption: average membership of each evaluation level is calculated 800 times (Fig. 8 and Table **10**)  Evaluation index: average membership of normal cloudC1C2C3C4C5C6C7C8C9C10C11C12C13C14C15C16C17C18C19C20C21C22C23C24C25C26C27
Genes (14): BBS9, C12orf57, C2, C3, C4A, C5, C6, C7, C9, NUCLEOLIN, PLAC8, POLR3H, SUPT20H, TBL1XR1
